Paper: PMC13812069 (part 5 of 8)
Source: Rummagene, which extracts columns of genes from supplementary tables. Genes are given as human symbols even where the study used another organism, and not in the table's order.

Column: 41467_2026_77781_MOESM6_ESM.xlsx-Venn-Unnamed_12
Genes (1812): MRPS5, RTP4, PERP, DNAH12, NDUFA3, FNBP4, MICAL2, TMED8, GEM, PCDHA1, TMEM236, CAVIN3, GJA5, EMX2, FIP1L1, ZCCHC4, LAMTOR5, DMBT1, CISD2, SNRPA1, CLP1, MGAT5, NAV1, SCRN2, PIGU, FJX1, ADRB2, RTN4RL1, CACFD1, RPS9, SPINK2, P2RX2, TAFA4, LRRC74B, ASB12, SSC4D, FAM107A, KCTD11, KLHL36, C2CD4B, TAL1, DYDC1, SLC25A37, WWTR1, LIPH, MRPL14, SKIDA1, RAB7B, FABP5, CKLF, GCNT7, PCBP2, EIF4EBP2, TXNDC12, BHLHE40, PIANP, DKK2, RGS2, AKR1A1, BMP8A, APOD, CCL24, CLRN3, TPRG1L, BCDIN3D, GML, ADPRH, SACK1H, RAD51AP2, FDFT1, KLHL26, PSORS1C2, LSM5, DDRGK1, INAFM1, IRAK1BP1, WNT4, PRR22, NDUFA2, SLC33A2, MGST1, RDH14, PDCL3, TMED5, MOB3B, KHK, ARHGDIB, FAM163A, HOXC4, ARGLU1, COLQ, UGT3A2, FIGNL2, YWHAG, RALBP1, GUSB, GFY, RPS20, CATSPER2, PEX19, PIM3, SHISAL1, EFCAB7, SYCE2, SELENOP, SEMA3G, ZFAND5, NCEH1, SYTL4, TNFRSF13B, EAPP, HOXC13, CACNG5, UNC13A, PIN1, CFAP43, RIT1, CEP76, RPL37, MDFIC2, TAFA5, HDAC8, ERCC5, CDPF1, INSYN2B, ELOVL6, GFRAL, MAD2L1BP, GRK4, TRIM2, FSTL3, MPEG1, SLC29A1, DCAF10, PLAG1, MAGOH, UBAP1L, TRAPPC2, NOL3, KCNK3, KCNK12, NDUFB2, MSANTD3, ROMO1, ATF1, CES4A, AJAP1, CNPY3, CXCL13, SELENOK, TPD52L1, ARSG, MAF1, AMER3, TMEM14A, ADPRM, RBMX, RAB35, WWP1, SERTM1, CX3CR1, ANKRD53, PRR27, GTF3C6, ACCS, CASTOR1, RAC2, NGF, MYO15B, RSPO2, OTUB1, CHRNA4, IGFBP6, VAMP1, VAX2, COPS9, PF4, ECHDC3, NOXRED1, GSTO2, TVP23A, TMPRSS11D, LAX1, ZFP36L2, ICAM2, METTL21C, FXYD4, TSPYL5, CCDC166, USP32, RNF152, PLA2G10, B3GAT2, SLAIN2, ADORA2B, ATP5F1D, TEFM, BAAT, ELFN2, TIGIT, HES1, SEC22B, ESX1, TBC1D12, BTBD18, SPESP1, SUSD6, BTN2A2, SPSB4, UBE4B, ZBED4, EMP2, SEC61G, CCDC69, TCF21, DENR, SMIM24, CD28, DCUN1D3, ARL6IP5, KNDC1, COX5B, MRPS11, GSTA1, SERPINB11, RPP25, GADD45A, BAK1, CALM1, SELENOS, ERICH3, ALG14, TMEM127, XKR8, MTNR1B, COTL1, ACAD11, WNT6, PRSS41, TAF13, BBC3, PSMA5, CCDC8, ZBTB41, PRRX1, PLPP6, PKIA, MRPL40, DUSP6, RND2, FLRT2, RNF151, DNAJC3, PPP4R1, NIPSNAP3A, PA2G4, RSPH14, CREG1, PTRHD1, C1GALT1, PTX3, MBOAT4, EN2, ACAT2, ACOXL, PPIL1, TMEM132A, INSL6, PALD1, CDK2AP2, ENDOV, TMEM176A, STMND1, CLEC3A, ATP6V0B, UBE2QL1, TRDMT1, RRAS2, GNG7, IKBIP, ARL3, SPINT1, S100Z, DUSP3, CUEDC2, RHOB, LRRC2, F3, PPM1E, TMPRSS15, KYAT1, RNF19B, RASL11B, SLC7A5, FAM43A, LSM6, PLA2G12A, S100A11, CCDC200, TCTA, CHRNB3, KAT2A, MBLAC2, PDE4DIP, GBP5, CCDC184, SIGMAR1, SHC2, NFAM1, OMD, IGFBPL1, NUAK2, VBP1, FBLN7, PEF1, DRC11L, MMAB, SPDEF, PARD6G, DUSP12, NDUFA8, SAMD7, NDFIP2, CEACAM16, EML2, RNH1, RAB3D, COQ7, AQP7, DDB2, NDUFB3, SMCR8, DHODH, TMEM167B, SMAP1, RGS13, PI15, TERB2, FKBP6, TYMP, TMEM150A, TMEM242, COQ10B, NLGN2, ALKAL2, PPP1R15B, CATSPERD, SMIM35, STYX, ARL6IP6, SORT1, INAFM2, DNAJB8, IMPA2, SRR, BRINP3, AMH, IGSF23, PPTC7, GTF2H5, CHMP1A, SLC7A3, NFIL3, AFG3L2, ZSCAN10, NUCKS1, ARRDC5, ASS1, EOMES, GPX8, ANKRD35, CXCL11, COL8A2, SMIM26, DCTPP1, RSPH9, EHHADH, CCDC9B, CDK9, TECTA, FMOD, ATP1A4, FBXL18, HS3ST4, SLC30A8, OCSTAMP, WFDC11, HSPB9, SMC5, POLR2K, DTD2, POGLUT3, IER5, TSACC, TADA2B, FOXR1, ETHE1, DMAC2, EIF4G1, SMAD7, FANCG, MRPS2, TNFSF4, CNNM3, KLK6, NSG2, DTX1, ANKRD12, PLA2R1, NDN, ZMAT5, COL9A3, CHST11, CAV2, ACACA, PADI1, CXXC4, DUSP5, MAS1, FNDC5, SERPINI2, BMERB1, LRRC3B, GFER, BEAN1, MYPOP, ADPRS, MPLKIP, AMIGO2, MAPK8IP2, HCN3, CATSPERH, IMPG1, GGPS1, ARPC5, TM2D2, PSPH, PRR5, ARL9, IRF2BP2, HCN1, DRAXIN, SYTL3, XYLT2, DAPL1, ANKLE2, MRPL18, EXOC3L2, SPPL2A, TOR1A, JPH1, LOX, CNOT9, SFT2D3, FBXO41, EGR3, HEATR6, BEND3, EIF4EBP1, CHMP3, CRX, NSUN4, UBQLN2, PHF13, ACADL, REP15, SFRP5, DPH5, AQP1, STARD4, UQCR11, INHBA, NUDT4, CCDC188, DENND1C, CFAP263, ZIM3, RFX5, H2AB1, PRADC1, REG4, PRELID1, ISOC1, TTC36, CAMK2N1, HASPIN, TMEM17, PABPC4L, HS6ST3, CEACAM1, CENPX, VAPA, PDZD8, TEX264, FAM110B, PRR7, POLRMT, TMEM266, CD151, NR0B2, PSMD2, TMED1, XKR7, DPY19L2, RAB5IF, SNIP1, HAAO, ART4, CCDC3, EMC10, FDXACB1, SRL, CBFB, GNG2, ATP6V0D2, SIM2, ADO, GXYLT1, TRIM59, GDPD2, FCGR2B, ANKRD65, GPR149, SULT1A1, FITM1, AGAP2, GDF9, SRD5A2, ANTXRL, PDE8B, FGF20, STK17B, MIS18A, GGH, SCP2D1, KMT5C, SPC25, KCNS2, TSPYL1, SEPHS2, INSIG1, MUC15, NXF2, COMT, PLET1, PAXBP1, GNAL, HRH1, TAFA3, CDA, DAGLA, SMIM5, EDDM13, DNAJC5, WNT2, ATP1B3, DENND2D, ABITRAM, NCMAP, PLPBP, SLITRK5, TLCD1, SPSB3, SNRPB2, TBX3, BAMBI, GTPBP6, CHST3, SPRYD4, CXCL17, CALCA, TMEM158, MYLIP, FBXO31, SLC25A16, SLAMF8, TMEM160, PJVK, OLAH, FUS, TYW1, ETAA1, H2BC21, MEOX2, RAN, MED10, HS3ST3B1, TEKT4, MRPL58, CNDP2, ENKUR, ABHD10, MRPS28, TTI2, MICAL3, MRPS21, DDX19A, TRARG1, OXLD1, C1D, GLIPR1, ZDHHC18, UBL4B, LNX2, FUNDC2, CD3D, ATF4, FUT1, CCDC17, SMIM23, TMEM140, NKX2-2, LITAFD, NECTIN4, GPC1, PRDM16, NDUFA12, POLR1D, FAM3B, EML3, PGRMC2, FAM241A, GAL, TMIE, SMPD2, GPRC5A, NAA50, SNRPF, CASC3, LCLAT1, SPINK4, GLRX5, PIM1, MAGEB4, IRF2BPL, PLK5, PRDM6, LARP1, ENDOG, CARD14, FGFR4, MUL1, BCKDHA, GOPC, BBS10, RAB32, AURKAIP1, KBTBD11, MCRIP2, MRPS7, EFNA2, TTL, OVOL2, TMED2, MSRA, CFAP410, PROCR, RASEF, CHP2, CPOX, HAPLN1, DMRT1, PRELID3A, SPO11, EPOP, BIK, FEM1C, RPL35A, PRAF2, ITPKB, MBTPS2, CSTF2T, MTRES1, SNRNP25, PARM1, YIPF7, SYCE1, DDO, CDR2L, GIP, CCR7, TMEM14C, DHX40, ALKBH2, MAGEB16, KLHL40, BTG1, SLC25A46, TACR3, TEX29, ZCCHC3, FAM131A, GBGT1, KCNE2, WSB2, CC2D2B, TEX35, BOK, TNFAIP8, RNF185, CYP2U1, LYG1, SWI5, APMAP, PRSS38, GCNT1, IGFBP2, GFOD2, ALX3, NDUFB7, OLFML3, SDF2, B4GALT1, TLE5, MRPS10, RIMBP3, NANOS3, POMC, PARD6A, HSPB1, GPX7, NCS1, RSRC2, WDR4, LSM8, PDCD6, FIBIN, RAET1E, RDH16, UBE2W, MYO19, HEY2, KHDRBS2, GIPC2, PXT1, AIF1, WIZ, TCHP, PLPP2, TMEM129, GSTT4, PLSCR1, MGAT4C, DUSP1, RAB8A, SLC7A6OS, RAP2A, SPIRE1, TPM4, CDO1, ENTPD5, TMEM275, SNAPC5, UQCRQ, LGI2, RAD51AP1, IREB2, LSM11, SACK1D, CKS1B, COX6A2, PTMA, OXGR1, QSOX1, RASSF9, GABRB3, CIPC, TSSK3, MACROD1, PLA2G2C, SCN7A, TPBG, TMSB10, TPRG1, ATAT1, RFK, TTPA, TMEM233, PRDM8, SPARC, SLC25A33, ITPRIPL1, FABP3, PLA2G5, KLHDC7A, CYB5R1, HS3ST2, LIN52, CTRC, CRCP, UBALD2, TLCD3A, DNAJB7, FEM1A, RPS27, PSENEN, KCNIP3, ZBTB39, EXTL1, KCNK6, SLC49A3, KRT28, SLC39A2, TRMT9B, RTL6, FNDC10, KIF1B, LYPD5, TIRAP, PAIP2, CLEC4G, ANXA13, STPG4, TLX2, BEX2, KIT, ATP6V0E2, ISCA2, INAVA, ZSWIM3, SMCO3, MZT1, OPTC, CFAP47, AADACL3, MAP3K7CL, FBXO36, PTGES, DOHH, JCHAIN, CPPED1, CPB1, FZD7, UBE2R2, TMCO2, HS3ST5, FMC1, FAM187B, BRINP1, CHRM2, VAMP5, EDEM1, DMRTA1, TAF12, PPP1R14B, HEMK2, NDUFAB1, LPAR4, FIS1, DDX51, POM121, CEP192, KCND3, MSX2, INHBB, RIMS4, TMEM38A, ABCF3, VWA1, KCNJ12, SLC2A6, GGTA1, TIMM50, GPA33, GALNT13, RTP3, CD2, RAB31, SEPTIN1, PRSS57, CHIC2, C1QA, APOBEC4, KLF5, ANKRD37, ZC3H12A, B4GALNT4, PPP1R3B, SARM1, TZMP1, PIP4P1, C1QB, PLCXD3, EME2, PTPN2, RNF149, MC2R, CFAP97D1, COA3, GMFB, YPEL2, NXT2, LRRC46, ZBTB42, RITA1, WNT5A, YPEL1, CDC26, ACOT2, CYBA, RPS18, CCDC163, THG1L, CADPS, GOLGA7B, FAM186A, TXNDC15, CRKL, SMIM29, EIF1AX, RBM3, TIMD4, NFKBIZ, SOX9, H2BC4, CNKSR3, TNFRSF4, CCDC40, THBS2, CUTC, DTX3, LHFPL4, TUBAL3, BAZ1A, LSM1, MRGPRX2, TMEM37, F2RL3, CDHR4, AP1AR, RUMY1, PRRG4, DIO2, LSM3, MMP21, GDF15, RIDA, RTL8A, NUDCD2, DNAJC12, PHETA1, MLYCD, CLOCK, FBXO17, TXK, TEX44, SRRM2, LYZL1, PRPH2, NOMO1, PFDN6, SRP9, NTN1, PGLYRP3, WDR55, CBFA2T2, PARP4, VHL, BCL2, SPACA5, FOXG1, BCL7B, NRARP, LIPA, PFDN2, CRLF1, PLAA, ATG9B, RAB20, KIF13B, BAG2, AK4, TMEM213, GABARAPL2, SPATC1L, BOLA3, THAP2, MEIKIN, PHF5A, USP51, DHTKD1, CTRL, ECE2, PABPN1, HTR6, SULT1B1, LRAT, CBFA2T3, BBIP1, MCMDC2, PCDH11X, PRSS8, FICD, LIX1, CHST13, ATP10A, PHLDB1, ULBP1, PKM, TRIQK, SNAI1, TUBB4B, RNF144B, DCAKD, FBXO45, RAB5A, TSEN15, MCEE, ADPRHL1, OIP5, RGS19, SH2B1, SKAP1, MINPP1, UQCC3, COPRS, GPR157, MTG1, PSMB6, SERF2, METTL27, ARX, PTDSS2, NSMAF, CYGB, ACKR4, MIEN1, ALPK3, TEX48, EPHX4, RAB3IP, ENY2, IBA57, MEX3D, CNTNAP3, CDKN1A, CT55, LRRC38, MTARC2, EFCAB14, ATF5, PPCDC, LPAR6, TMEM185A, TIGAR, TMEM53, DNAH14, NDUFAF3, CTNNBIP1, PYCARD, FAM174B, EPHB3, TXNDC2, RASL10A, SYCP3, GJA3, CARD19, EIF5A, PAM16, MORN5, PDE6H, SOWAHD, TCHH, ZRSR2, TMEM101, RASD1, ZCCHC10, OSGIN1, NXPE4, TMEM207, CSTL1, SIVA1, NKX6-2, KCTD13, ADRA1B, SOHLH1, TEAD4, RPA1, MDM2, RPGR, TCF15, GYPC, ARPP19, CTDSP2, MT3, ABO, RBM26, ROPN1L, NCBP3, MPV17L2, RCL1, CITED4, ATG12, CST6, LYRM7, DNAJC14, LAG3, PRMT6, ZBTB34, FUBP3, RIMS1, RPL23, PTH2, SP7, ARL2BP, LRRC51, MUC17, WARS1, SYT2, MREG, BMP2, MRM3, SHISA6, APH1B, AKAP8, SLC9A5, MMGT1, RDH13, SPOUT1, FBXO43, WASHC1, XKR6, TMEM69, SLC7A4, MOB1B, LINGO2, DNAJB9, TMEM47, CFAP53, USP26, GRPEL2, ZFP3, ERCC3, PKDREJ, SNTB2, SFXN2, PRSS27, NEMP2, LRRC37A, BCL3, CACNG4, INSRR, USP7, RHEB, RASSF7, LGALSL, CAPN11, RALA, JUN, APCDD1, BRI3, SIGLECL1, BET1L, UPK2, HBEGF, CCDC177, HTR7, CISD1, PROKR2, QRFPR, MNX1, MIB1, SPEF1, CAMK1G, HCFC1R1, MFAP2, GSDMA, TMEM267, SERP1, PIP, SYS1, LORICRIN, FLG, SNRPG, MSANTD1, PELI2, RAMP1, CKAP4, NAB2, AGT, SYNRG, SH3BGR, FAM117A, NDUFB10, TM4SF1, FBXW4, LRRN1, GLIS3, ACYP1, RGS21, TOMM20L, TSKU, MOB4, HARBI1, RMI2, WFDC3, UBE2Z, CATSPER1, PMVK, SOCS6, RASGRF1, TPBGL, CBR3, CASZ1, KCNV2, MRPL27, TMEM253, ADH7, HMGN5, RINL, MRPL32, DCPS, IL10RA, TXNDC5, FMN2, HUS1, NEK11, METTL3, NUDT18, SPRN, TCF23, BSPH1, RIMKLA, ABT1, ARRDC4, MYCN, GYPA, FAM20C, MARVELD3, CRP, BPIFB1, LRRC73, CXCL10, COL24A1, HEPACAM, ADRM1, GSK3A, CX3CL1, SETBP1, FAM174A, CLDN3, PCLAF, SAT1, EPDR1, CYP39A1, CRISP2, TSC1, SC5D, WDR90, CIB2, AGBL4, CPA2, NAPG, LRRN3, NANS, DNHD1, CCDC125, DDI2, UPK1B, SNN, PRSS37, CCDC174, RABIF, METTL23, CEBPG, TMEM107, GPR108, LAMA1, PANX2, PPIG, ATP5MG, RANBP3L, SYNPO, MAN2B1, OGFOD3, MRAP2, TIMM29, MAFB, DRC1, STPG3, POLB, RRP36, OPRK1, UBFD1, MUC16, ALDH8A1, GRINA, AVPI1, CLPS, LOXL2, MPZL2, CLDN23, PRDM9, B3GALT4, BTBD2, LYRM9, CDC42EP3, TMEM200A, EFHD2, COLEC11, AREL1, SLC5A7, TFB2M, CLDN11, SLC36A4, EFHD1, FZD1, WBP1L, SCYL1, SLC26A3, G6PC3, IDNK, LRRC14, PSMG2, POGLUT2, INKA2, ENPP4, CBARP, SF3B5, ZFP14, CHAC1, GRPEL1, DCAF7, AP2M1, SPPL2C, HMGB3, GUCY2C, SLC25A53, MAPK8, AP5S1, CHCHD4, TPPP, PEX11G, DNAJC15, MXRA7, PLA2G3, MISP3, NTPCR, IZUMO3, ITPA, UQCR10, PITX1, MYL3, THAP1, ECM2, MEX3A, SLC6A12, LEP, GREM2, PSME3IP1, SERPINE1, TSPAN7, DOC2A, RANBP6, B2M, CDRT4, IPMK, LINGO4, UNC119B, ARMC12, CPLX2, LILRA6, TCEAL8, DIP2B, TLNRD1, SAP30L, TRIM16, PPP1R36, PSMB7, LRRC71, TSC22D3, PYGO1, TMEM65, AGPAT5, COX4I2, VSTM5, ORMDL2, FAM168B, CEACAM20, CIRBP, TCEAL3, CASQ1, CIDEA, CYSLTR2, ZG16, CELF2, POP1, PDXK, DLGAP2, CBLL1, PKD1L2, LURAP1, BIVM, SLC16A13, SLC25A15, CFAP46, ZZZ3, STOML2, ZFP69, TWSG1, TRMT10A, KLHL25, ZFP30, AXIN2, DESI1, ACOT1, JUNB, AMZ1, CNOT6L, PFN2, KLF9, CYSTM1, DLGAP1, SGPP2, ITGAD, GDPGP1, USF3, IFITM3, KLK14, GLTP, STMN3, PDE6D, SYT3, TOMM20, SLC25A30, FOSB, EGR1, KCNG3, TEX54, GPR18, KCTD12, DMRTB1, DNAH17, CBLC, TXNDC17, ABTB2, SUMO2, ADAMTS19, CISH, FGFR3, EGLN1, RASSF3, FBXO24, ERP29, HOXB3, CLEC12A, NDUFB6, DRAM2, LHX5, CDC50B, TCEAL9, TMEM185B, IER2, SRSF3, MTFMT, POMP, ASB18, PFN1, ERLIN2, GPR135, ZBTB7A, GTF3C5, SLC25A34, EFCAB9, PELI1, TOMM7, HLX, CCL17, TMED9, CPLANE2, PIEZO2, IDUA, HCFC2, MT-ND1, REX1BD, NRL, DR1, HDDC3, TMEM97, SOX7, TWNK, ROM1, SULT2A1, CDC42SE2, IFIH1, DGCR6, PDCD5, ZC3H3, PLS1, ECH1, SCOC, KLHL24, GAL3ST1, PCBD2, PDC, POM121L12, FAT3, SPZ1, ERLIN1, SH2D4B, AK1, SLC25A23, ROPN1, PROC, TBC1D10C, TIMM13, NRIP1, FTMT, BEX3, MED24, TIMP3, SIRPA, FGF1, TSHB, STT3A, SEMA6A, CHST14, SHISAL2A, SH3BGRL2, PRKRIP1, EIF1, PEAR1, CCND2, TEX22, TMEM245, FCGBP, CHKB, PLCXD2, DUS4L, TUB, SYCE3, FADS6, NKRF, GFOD1, DPM3, FNTA, HIRIP3, ST8SIA6, UTF1, FBXO4, MN1, PRM3, ZCCHC8, RNF169, TRADD, ATG14, YDJC, BHMT, GKAP1, FAM237B, ALX1, TIGD4, FAM24A, OBSCN, CPXCR1, HTRA1, TSC22D2, ENTPD6, GID8, NFU1, TOMM40L, WNT3A, HSH2D, NEURL2, TEX46, LHX4, TUBG2, PRODH, ELP4, SYDE2, IL13RA1, SERINC4, TMEM45B, PPP1R8, STX1B, OXTR, TTC9, SPCS3, UCK2, IRAK3, JMJD4, LANCL1, ADAM29, SDHAF1, HEXIM1, FBXW10, TMEM184B, ZBTB3, PLA2G15, RTL5, TENM4, CTU1, PEG10, ZCCHC24, DMRTA2, GSTM2, GPR139, POP5, DMC1, CLCF1, STX3, MYOT, LRSAM1, HEYL, LDLRAP1, BSG, TMEM263, PGAM2, PTCH2, TMIGD1, CHRAC1, PDZD7, HTR1D, ALKBH4, PRPSAP1, FGL2, VMA22, SMIM10L1, DEPDC5, CREBZF, METTL8, NCAN, DDIT4, EPHA1, DMAC1, FADD, ATXN7L3B, C1QTNF7, TUBB2A, CRYBG3, NMBR, HTATIP2, PTMS, TXNL4B, GMNC, MRPL20, AQP5, ZPBP, MPPE1, VMA21, ONECUT3, HNF1B, ATOX1, CKB, UTP3, GPR153, UCP3, LARP6, CFAP74, CD27, MZF1, EIF1B, S100A10, POU3F1, RASAL2, PPM1J, PROKR1, BNIP5, ADRA1D, MRPS14, ST3GAL2, MAP10, PNN, PPP1R1C, CRYBA2, BORCS6, CDKL4, CRLF2, TEAD1, SPIC, IGBP1, GTF2IRD2, SBK1, DNAJC5G, XTBD1, NOS1AP, MEIG1, ACAT1, PWWP2B, BAD, LY86, VTI1A, PRKAR1B, REM1, FAHD2A, EIF4E1B, MIMS2, FRAT1, DBNDD1, TMEM225, UBE2H, S100A13, OTULIN, UBA52, CKS2, TMEM204, CSF2RA, PARD6B, GAL3ST3, LAMA5, EBNA1BP2, VWA5B2, TRMT44, MYO9B, CDC27, LENG9, CNGB1, SRSF1, TATDN1, CYBRD1, PDRG1, GPRIN3, CST3, MYLK3, PID1, KRT86, DBX2, CEBPB, OPRD1, TMEM163, TMEM70, MRPL55, CMC2, GNAT3, GPR26, BRI3BP, WFDC8, FGFBP3, SCRT1, DLX5, PCGF2, ASPA, COP1, LY6G5B, CEBPZOS, CCDC59, ARPC1B, SLC48A1, APOBEC1, PIP4P2, SCIMP, SIX1, ANKDD1B, FAM78B, COX19, FCGRT, SLC25A31, MRPS25, MED28, RCE1, GNGT2, NUDT15, CNIH4, CAVIN1, SLC2A8, UBTD1, PANX3, IFIT2, SMIM22, SPPL2B, CDC7, HS6ST1, CYB5D1, CDK2, TMA7, BEST2, RAMP3, CSDC2, PNRC1, NEB, POLR2M, CMTM4, RAB12, ANKRD49, SPACA4, STPG1, CCDC141, LRRC69, NTN5, BTG2, ACKR2, MMP2, RASL11A, MRAP, ABHD17C, APPL1, SNRPD1, LRFN1, RPS15, DLX4, NMNAT3, DCPH1, ACVR1B, TERB1, SIGIRR, SMIM9, MRPL48, UFM1, AOC3, HDGFL1, PDZD11, ENPP5, GABARAP, CBLIF, TBX2, ADAT2, LIN28B, IL4, TLCD3B, IL18, DDIT4L, KLHL22

Column: 41467_2026_77781_MOESM6_ESM.xlsx-Venn-Unnamed_13
Genes (163): CYB5R5, LIN37, PTPMT1, SHPK, SPATA13, LEPROT, VPS33A, MTNR1A, GTF2H2, NICN1, TLCD4, PRRC2B, CST9, IFT80, SHB, CCR6, CFAP206, TAS1R2, LHB, CFAP184, BLOC1S5, S1PR2, PIGM, ARL2, AS3MT, CLCC1, SPATS1, EXOSC3, BLOC1S3, THTPA, PLD6, NT5C1B, AJUBA, RASL10B, STIMATE, LTC4S, P2RX5, NPHP3, FXYD6, LRRC18, EMG1, TM4SF19, SPNS1, KRT222, SLC35F6, ZC3H10, GOSR2, CALR3, AHR, CPZ, ELAC1, OAZ1, FPGT, NHLRC1, TUT1, PAOX, COMMD3, ARRDC1, SH2D1A, ZCWPW2, CRHR1, FBXO10, TEX13D, ARHGAP19, PXMP2, MYCBP, LRRC8C, NRROS, NDUFA9, ANKRD13B, TMEM256, MSH5, PKD1L1, CCDC85A, SLC4A5, TMEM91, TSNAX, INO80C, UBQLN3, FNDC9, TMBIM4, PGPEP1L, RBM27, PYCR2, MINDY4, STON1, NPHP1, RTBDN, MED26, ARF3, SEC16B, SDHD, CCDC71L, BSCL2, RNF103, TMOD4, RHNO1, UBE2F, SRPK3, FLCN, BORCS8, TM6SF2, HOMEZ, MROH7, SCAF8, SOHLH2, CAPN3, CYB561D2, TCEAL1, SPAG5, CCDC183, CNPY1, KDELR2, BABAM1, UNC119, DDX39B, CENPS, SLC25A2, DNAJC25, PPAN, ATXN1L, ZSCAN26, CEACAM5, PSMD9, TIPE2, PPP3R1, BICRA, CELF6, TMEM231, RBAK, TBCE, RPP21, TIA1, ADAM20, DAP3, STX19, NDUFB8, SATB1, CCDC39, TATDN2, SDHAF2, OMA1, ERF, VMA12, OR6F1, PIK3R2, MTAP, LHCGR, FKBP1A, HEXA, TTC24, CTSD, FGF21, CHST2, NME8, DNAL4, PSMA2, BLOC1S6, SLC23A3, MRPL30, TMEM35B, DDX47, PSMA6

Column: 41467_2026_77781_MOESM6_ESM.xlsx-Cluster-Identification_of_conserved_genes_in_distinct_Mfuzz_clusters_across_3_species_human_monkey_tree_shrew_in_PTTG
Genes (11): MFNG, GYG2, ZNF521, FAM149B1, EIF4E3, UPP1, ZNF462, CPAMD8, IRX3, RNASET2, PPP1R14D

Column: 41467_2026_77781_MOESM6_ESM.xlsx-Cluster-Unnamed_2
Genes (5): TMCO5A, TMEM191C, PPP1R2C, CCDC197, DHRS9

Column: 41467_2026_77781_MOESM6_ESM.xlsx-Cluster-Unnamed_3
Genes (10): MTERF1, ZNF644, ZNF652, SUPT20H, TOMM70, ZBTB35, ZNF782, ZNF326, ZNF318, POT1

Column: 41467_2026_77781_MOESM6_ESM.xlsx-Cluster-Unnamed_4
Genes (10): FCSK, SCAMP4, ZNF251, ZNF7, ZNF142, CTU2, ZNF22, RAB7A, NT5C3A, RWDD4

Column: 41467_2026_77781_MOESM6_ESM.xlsx-Cluster-Unnamed_6
Genes (12): SHOX2, TMEM31, TRIM29, GPI, FCGR1A, ZC3H18, TTC7A, PHOSPHO1, RBBP8NL, TP53TG5, MS4A15, ZNF668

Column: 41467_2026_77781_MOESM6_ESM.xlsx-Cluster-Unnamed_7
Genes (10): GZMA, SLCO6A1, ZDHHC23, RHOF, DCDC2, SLC9C2, MIP, CATSPERE, DNAH7, DRC9

Column: 41467_2026_77781_MOESM7_ESM.xlsx-All_Species_Cluster-Identification_of_conserved_genes_in_distinct_Mfuzz_clusters_across_4_species_human_monkey_mouse_tree_shrew
Genes (60): GLI3, NEDD4, ARHGAP44, DTNB, BNC2, BMPR1A, RBPMS2, ETV6, CERS6, CDON, DOCK11, GRIA3, TANC1, ATIC, ABCC5, BID, BEND4, IGF2R, PECR, PUS7, SLC7A2, IGF1R, AIFM1, TBL1X, FKBP5, SEMA3C, C1QBP, POLR3G, PREP, CTNNA1, ACSL4, SHROOM4, ATRX, MECP2, EPB41L4B, DOCK4, MAP2K1, IKBKG, TIMELESS, YEATS2, USP9Y, APOOL, PRR12, CTHRC1, PLS3, MTSS1, TET3, POGLUT1, SERPINE2, FOXO1, WASHC5, TSPAN13, SPRED2, TXLNG, TRIM71, ECE1, GPM6B, EIF3A, HUWE1, CHEK2

Column: 41467_2026_77781_MOESM7_ESM.xlsx-All_Species_Cluster-Unnamed_1
Genes (115): ULK2, KIF20B, NUMB, NAA35, CNTLN, DTL, ERCC8, DLAT, RALGPS2, PRR3, PTPA, ASH1L, BRD8, SPATS2, DYNC1LI2, ABCA5, RECQL, CDC37L1, DOT1L, MKLN1, FBXO30, AKAP11, THOC1, CEP85, PTEN, SRSF7, CNTROB, KANSL3, CEP78, WAPL, BUB3, NDC80, PSPC1, FBXW11, UBR5, CNOT4, NCBP1, PRPF40B, ZFYVE16, CCP110, ZC3H6, SETX, METTL4, NAA40, STK38, KNL1, ARID2, AMD1, ERMP1, STIL, SNAPC3, KAT7, DPP8, POLH, YY1, NDUFS4, CNOT1, MLH3, CWF19L2, CIT, IARS2, MTF2, ERCC6L2, SP1, MYO9A, AP1M1, SUGP2, ZFR, SPPL3, RBM15, XPOT, TRA2A, MACROD2, FYTTD1, ACBD6, RADIL, ZDHHC21, PRPF38B, BUB1B, KANSL1, KRI1, NCOA5, HACL1, PWWP3A, TMCC1, LPCAT3, HNRNPH3, SNX27, MLLT10, COG6, USP6NL, CNEP1R1, RB1CC1, UBR1, PTBP2, SREK1, ADD3, BPTF, EZH2, MPHOSPH8, EIF4ENIF1, INIP, UPF1, SIRAL1, KIF18A, SYCP2, PYROXD1, LARS1, HOOK2, SAE1, PUM2, MKS1, TOP1, JMJD1C, NUP58

Column: 41467_2026_77781_MOESM7_ESM.xlsx-All_Species_Cluster-Unnamed_2
Genes (95): ZC2HC1C, RAB13, CCNA1, SLC9C1, SPAG17, LRRC19, WDR27, SHCBP1L, ADAM18, FAM184A, DAW1, CCDC38, DNAH2, LDHA, DALRD3, AK9, ARMC2, IFT22, FAM227B, SPATA17, MROH2A, FRYL, MNS1, TMEM202, LRGUK, CATSPERB, PARP9, GSTZ1, DNAI1, IFT43, ZPBP2, GPATCH2, MROH2B, SPAG1, TMEM67, BICRAL, SPAG16, CCDC178, STKLD1, GLIPR1L2, STK39, CAMKMT, MTTP, LIN7A, CFAP65, RMI1, CCDC62, FAM228A, BCL2L1, ZC3H12C, SLC9B1, PKD2L2, DYNC2H1, DRC7, DNM3, MARCHF11, GLB1L, SLC22A16, PFKM, ACTR6, RNF32, TBC1D32, LYAR, DNAH1, MORN1, TTC12, SLC4A8, GLRA1, SETD1B, WDR19, DNAAF1, CFAP54, SPRYD7, BAZ2B, MDH1B, CCNB2, KATNAL2, DRC10, LCA5L, ARL4A, DNAI2, FGF7, TMEM217, ADAM2, GALNT3, TEX47, GRIN3A, CCDC148, SEPTIN12, BBOF1, CATSPERT, CCDC191, PDE10A, SPATA16, PFKP

Column: 41467_2026_77781_MOESM7_ESM.xlsx-All_Species_Cluster-Unnamed_3
Genes (84): SMURF2, DDHD2, SYCP1, PSMD1, YAF2, THOC2, FBXW7, MLXIP, RLF, GNPTAB, SNX2, METTL5, FAM222B, RERE, SYNCRIP, NCAPH2, HELLS, FMR1, RELA, RFC4, OPA1, VIRMA, THAP4, YKT6, PRIM1, IWS1, FOXJ3, TXLNA, APPL2, COPG1, TMEM131, SMARCA5, RBSN, SLC31A1, METAP1D, ATP6AP2, NSD3, APC, SNRPA, TOP2B, ROCK2, SMARCE1, ATAD5, ELMOD2, UTP4, STXBP5L, SGO1, AKT3, MIOS, ZFYVE19, PARP12, POLR2B, MTMR10, NCOA1, SRBD1, POLE, BRD7, RIOK3, GUF1, NELFB, KARS1, ICE1, NPRL3, MARK3, COX10, RAD54B, SIN3B, OTUD5, VPS54, PIK3R4, RBM39, ZCWPW1, SMC1B, MCM3, DMXL1, PTK2, FAM120A, ZNHIT6, STAU1, LY6K, ATXN10, STAG1, GGA2, KATNBL1

Column: 41467_2026_77781_MOESM7_ESM.xlsx-All_Species_Cluster-Unnamed_4
Genes (156): SPATA19, EAF1, TRIM36, KLF17, AMFR, RNF44, WNT3, MAP4, ILRUN, IQCF1, KIF21B, RUNX2, PRSS58, PPP2R2B, OTUB2, TIMP2, SLC35A5, GGA3, RANGAP1, TMEM184C, CCDC196, TMEM270, PRKAR2A, TPPP2, LTN1, ZMIZ1, VARS1, SNX29, AFAP1, CSNK1G2, CTNS, PSME3, HSPA1L, CCIN, TFAM, AP5M1, AKAP1, TTLL11, RNF139, GCC1, PSMA7, YWHAZ, CCDC179, TEKT5, CD37, GPAT4, CHD5, RSPRY1, NFX1, BSDC1, PRKCD, CYP17A1, LRRD1, OPN3, MAP1LC3A, LEMD1, ETNK1, PCYT1A, BANF2, GID4, CBY2, NDEL1, TNP2, DCAF1, GAPDHS, SPACA9, NFIC, ZFAND3, AKAP4, EHD1, MPIG6B, TSR1, OTUD7B, TTLL2, TRIM42, ASB17, PAQR7, TOR1AIP1, FLNB, NUP35, SUFU, FSCN3, LOXHD1, MYO15A, CDC34, SSX2IP, TNFAIP2, DACT3, ESRRB, TNP1, TRIM17, VSIG1, CD55, RNF168, YOD1, MAPK3, SPATA18, SLC36A1, HDAC11, CLK4, SLC39A13, ADAM11, LZTS2, DCUN1D1, ATPAF2, PROM1, SPATA3, EIF4H, NR4A2, CCDC185, HERPUD2, PPP6R1, AKNAD1, SLC36A3, HERC4, TRAF4, UBXN8, AKTIP, P2RX3, LRTM3, LNPK, ACTL9, OAZ3, FAM78A, PCMT1, CST8, IRGC, LRRC72, RETREG1, DYRK4, ISG20L2, TUBA8, PFKFB2, GM2A, ARIH1, RO60, CPNE5, MAPRE3, GPRC5B, HIPK1, SMIM14, SLIT1, TTLL8, TUBA4A, TMBIM6, FNDC8, FBXO39, CDKN1C, REXO1, ST6GALNAC2, IQCF6, GPD2, FBXO34, OTUD4, PCCB, HABP4

Column: 41467_2026_77781_MOESM7_ESM.xlsx-All_Species_Cluster-Unnamed_5
Genes (109): SRPK2, PHYHIPL, PPEF1, BBX, DIDO1, PDE7B, EFCAB6, CFAP58, PPIL6, CLIP1, RMDN2, KCNU1, TEX51, PDE4B, PLXNA4, SOFU1, ING1, ERICH6B, ZC3H12B, DIAPH3, FHAD1, PLAC8L1, SLC16A7, PDILT, FAM135B, FSHR, CDIPT, KALRN, FER1L5, FAM81B, DCST2, HEATR4, SPACA1, TTLL7, SPATA6L, OBI1, BCL2L14, ANGEL1, LRRC74A, PRSS54, ALLC, TULP2, PDE1A, INPP4B, CATSPER4, CREM, ETV1, CUBN, PRKD2, CCNL1, SGMS2, TMEM243, MROH9, CPEB2, MS4A5, GAS2L1, CCDC63, SEL1L2, TEX36, PHLPP1, VWA3B, EPB41L2, CNBD1, ADTRP, GOT1L1, IZUMO1, SLC1A1, MAP7D3, NUTM1, TMEM132B, PMFBP1, MAOA, TMEM150C, SPATA20, SPATA9, ACR, TTC39A, DPF3, TEKT1, DNAJC5B, DPYSL5, SPEF2, ATXN7L1, FBXL13, ZAN, ASB15, ICA1, IGSF11, SLC41A2, CIB4, SYNE1, FAM217A, PLCZ1, STAT4, DCST1, ZDHHC19, PLCD4, ACSBG2, CACHD1, FNDC3B, HDX, UFD1, CEP41, POMGNT1, KLHL10, LYZL4, FAM167A, CRPPA, FAM221B

Column: 41467_2026_77781_MOESM7_ESM.xlsx-All_Species_Score-Conserved_gene_scores_across_4_species_human_monkey_mouse_tree_shrew
Genes (619): FKBP5, MPHOSPH8, CDIPT, CCDC148, CAMKMT, PIK3R4, NUP58, MAP4, WAPL, PFKFB2, MTTP, IGF1R, ADTRP, AP1M1, GPRC5B, BRD8, ING1, UTP4, CSNK1G2, ZFYVE16, LRRC74A, GNPTAB, RECQL, ARHGAP44, SLC9C1, MAPRE3, KAT7, KLHL10, CCDC63, TMEM67, LARS1, NDUFS4, LY6K, CRPPA, ATXN7L1, SLC7A2, ZCWPW1, WDR27, VIRMA, EHD1, DPP8, DCAF1, CBY2, AKNAD1, GLIPR1L2, TOP2B, GRIA3, PPIL6, UFD1, PROM1, IFT43, TRIM17, TXLNG, EZH2, DNM3, PUS7, PECR, SPACA9, STXBP5L, TANC1, LPCAT3, PFKM, SPATA18, VSIG1, EIF4ENIF1, UBR5, TRAF4, PAQR7, POLR2B, FBXW11, PLCD4, TTLL11, WDR19, SPATA6L, SIRAL1, NPRL3, ARL4A, SNX2, AKT3, CCIN, KRI1, CCNL1, RETREG1, NDC80, DCST1, MCM3, TTLL2, HEATR4, ACSL4, SEPTIN12, SNX27, HSPA1L, FAM184A, ZC3H6, GM2A, LYZL4, CFAP54, CATSPER4, PDE7B, ABCC5, UPF1, HELLS, EFCAB6, EPB41L4B, KARS1, IQCF1, TOR1AIP1, ZFR, LRRC72, LIN7A, ASB17, IGF2R, HUWE1, DPYSL5, NCOA1, MAP1LC3A, MDH1B, BCL2L1, YY1, AIFM1, POLR3G, FNDC3B, CCDC191, PREP, PLAC8L1, LNPK, NUMB, PCCB, DOCK4, PPP2R2B, CCDC179, SETX, ADAM18, TUBA8, PKD2L2, SOFU1, AK9, CNTROB, HIPK1, CIT, MECP2, DDHD2, NCOA5, FHAD1, ATP6AP2, IGSF11, RBSN, SGMS2, RB1CC1, CPNE5, CREM, EIF4H, SLC16A7, FBXO30, FMR1, SREK1, PTPA, ILRUN, BBOF1, ETNK1, BRD7, CEP41, NAA35, TMBIM6, TFAM, CCNB2, SLC36A1, BEND4, FBXO39, DTNB, KIF18A, ATIC, CD55, CPEB2, ASH1L, TMEM150C, DNAH1, ARID2, RSPRY1, PUM2, SYNE1, USP9Y, CDON, AKAP11, ROCK2, CWF19L2, DIAPH3, OBI1, MNS1, SPPL3, MAPK3, DNAH2, FAM135B, RMDN2, DNAJC5B, NELFB, SLC1A1, DCUN1D1, KATNBL1, OTUB2, TSPAN13, GLI3, BAZ2B, CDC34, MKLN1, POLH, IKBKG, RNF44, CLK4, FGF7, BICRAL, CHEK2, TULP2, STK38, TTC39A, SNX29, BNC2, MLXIP, TMEM270, PSME3, SMC1B, ASB15, GCC1, MPIG6B, TMEM217, PFKP, MROH2A, FAM167A, PTBP2, INPP4B, ZDHHC21, RALGPS2, GRIN3A, CERS6, SPRYD7, PRKCD, RLF, GPD2, CATSPERB, PCMT1, POLE, SPATA19, HACL1, INIP, ACSBG2, GPATCH2, SRPK2, DTL, ECE1, CFAP58, KATNAL2, USP6NL, COG6, ZMIZ1, DALRD3, CCDC185, SETD1B, OPA1, METAP1D, RFC4, TIMELESS, PWWP3A, ATXN10, SLC39A13, RBPMS2, EAF1, PSPC1, SYNCRIP, ERICH6B, PYROXD1, FOXO1, KANSL3, SEMA3C, DOT1L, RMI1, AMFR, ATPAF2, YOD1, BID, APC, PSMD1, ISG20L2, MYO9A, ADD3, GAPDHS, HERPUD2, APPL2, YAF2, DMXL1, TUBA4A, HNRNPH3, APOOL, IARS2, COX10, IQCF6, LRRD1, SLC31A1, VARS1, PRR3, NFX1, SRBD1, PRR12, FAM120A, MKS1, MAOA, SMIM14, PPP6R1, HERC4, CCDC196, SEL1L2, TBL1X, TSR1, SHROOM4, MTSS1, THAP4, ULK2, SLC36A3, LOXHD1, ZC3H12B, PTK2, JMJD1C, DLAT, AKTIP, GUF1, TMEM131, LTN1, MROH9, OTUD4, KALRN, CNTLN, TNP2, ERCC6L2, GGA3, SIN3B, FSHR, TEKT5, DYRK4, TMCC1, FRYL, SMARCA5, VWA3B, RAD54B, HDX, PRSS58, FSCN3, ESRRB, ST6GALNAC2, IWS1, CTNNA1, LYAR, SPRED2, GAS2L1, TBC1D32, STAU1, PLCZ1, ADAM2, PDE10A, SP1, ERMP1, SYCP2, MS4A5, ZDHHC19, PDILT, NCBP1, TEX36, FLNB, BPTF, TEX47, SSX2IP, CHD5, GID4, ELMOD2, ANGEL1, NUTM1, COPG1, ZC3H12C, SPAG16, TIMP2, LRRC19, GOT1L1, SLC35A5, SPATA17, TPPP2, FBXL13, MARK3, PARP9, SYCP1, EIF3A, LRGUK, NUP35, SAE1, PRPF40B, BBX, TRIM36, KLF17, RBM39, ZNHIT6, PPEF1, GLRA1, MROH2B, RNF168, PRKD2, CEP85, RAB13, AKAP1, ZAN, HABP4, CTHRC1, CCNA1, PRSS54, RO60, TRIM42, PRKAR2A, MAP2K1, TTC12, SPAG17, MLH3, TRIM71, MACROD2, SERPINE2, IZUMO1, STK39, ATRX, FAM78A, RNF139, PHYHIPL, FAM221B, SPEF2, GSTZ1, CFAP65, TNFAIP2, NCAPH2, IFT22, CLIP1, SPACA1, OPN3, FOXJ3, TRA2A, RANGAP1, CACHD1, CD37, SLIT1, LRTM3, LEMD1, RADIL, BUB1B, GPM6B, GALNT3, TMEM132B, HOOK2, CTNS, LDHA, POMGNT1, NFIC, CCP110, CNEP1R1, HDAC11, CUBN, ETV1, SHCBP1L, TEKT1, TOP1, BCL2L14, KCNU1, DYNC1LI2, FBXO34, STAG1, SMARCE1, ALLC, CCDC38, PDE4B, FBXW7, DCST2, PRIM1, MORN1, RBM15, DACT3, CYP17A1, THOC2, RERE, STKLD1, CCDC178, RIOK3, PCYT1A, MYO15A, RUNX2, SPATA3, SPATA20, SNAPC3, KNL1, LZTS2, OTUD5, PLS3, TMEM184C, BUB3, ERCC8, YWHAZ, WNT3, MTMR10, FAM217A, PRPF38B, YKT6, SLC9B1, KANSL1, FYTTD1, IRGC, POGLUT1, NSD3, ABCA5, MLLT10, ACR, RNF32, SLC4A8, GLB1L, ZFAND3, METTL5, METTL4, STIL, DNAAF1, CDKN1C, DYNC2H1, YEATS2, CDC37L1, TEX51, ADAM11, PSMA7, FER1L5, MTF2, PMFBP1, WASHC5, OTUD7B, RELA, ARIH1, KIF20B, CNOT4, ETV6, AKAP4, XPOT, TMEM243, MIOS, CNBD1, PDE1A, MARCHF11, DPF3, SPATS2, DNAI2, NAA40, AP5M1, AMD1, SUGP2, SPATA9, P2RX3, DRC7, SGO1, VPS54, PHLPP1, TNP1, ARMC2, DRC10, SPAG1, NEDD4, SPATA16, DNAI1, MAP7D3, ICE1, BMPR1A, SUFU, SLC41A2, SMURF2, TET3, UBR1, ACBD6, FAM227B, ACTR6, PLXNA4, SNRPA, REXO1, ACTL9, FAM228A, TTLL7, GPAT4, DOCK11, CNOT1, FNDC8, ZC2HC1C, BANF2, FAM81B, TXLNA, NR4A2, SRSF7, OAZ3, CEP78, GGA2, AFAP1, CST8, ICA1, THOC1, ATAD5, KIF21B, SLC22A16, FAM222B, PTEN, NDEL1, C1QBP, UBXN8, DIDO1, LCA5L, CIB4, TMEM202, PARP12, STAT4, ZPBP2, TTLL8, CATSPERT, CCDC62, BSDC1, EPB41L2, DAW1, ZFYVE19

Column: 41467_2026_77781_MOESM7_ESM.xlsx-Human_Macaque_Cluster-Identification_of_conserved_genes_in_distinct_Mfuzz_clusters_across_species_human_monkey
Genes (214): KCNK13, EBF3, CEMIP, PLD3, RBFOX1, ELK3, NDRG4, MYO10, UFSP2, ADCK1, ANXA11, NKAIN2, CNTN3, SAP30BP, SULF2, XKR4, HOMER2, ATP1B1, PCDH15, DPYD, SORCS1, AGAP1, GALNT10, SERINC5, PTPRS, SVIL, NHSL1, PANK1, CACNA1E, NELL2, MMP16, CLTB, KIF13A, ADAM22, SGCZ, PPP2R3A, MYLK4, CECR2, SSBP2, REEP2, FBXO16, LAPTM4B, CNTN1, TET2, PTPN14, NEO1, TKTL1, GABRA5, SLC35F2, SFMBT2, ITSN1, HEATR5B, TRIM27, DENND4C, CRMP1, FSTL5, PAPPA2, TYW5, PDPN, SLC38A2, INSR, NCOA7, DYNC1I1, IRF2, CPVL, ARHGAP24, OSBPL6, RAB30, AGO2, CRIM1, WDFY1, PTPRJ, CNTNAP2, CD247, ARHGAP10, MGST2, IL34, AFF3, LDB2, FHOD3, APP, BICC1, PDZRN3, PRKCQ, CDH8, STX6, SLC20A2, TDG, BAIAP2, NEDD4L, PECAM1, SGSM1, MAP3K1, SH3GL2, NETO1, GLRA2, MDGA1, FMNL2, CAMK1D, ADGRL2, NT5DC1, ITGA11, FAM117B, LMX1B, EP300, THSD7B, COL26A1, YAP1, KCNH1, CNTN5, SYT17, ATP1A1, CDH3, NEGR1, GRTP1, GPR158, SPNS2, OSBPL3, ATXN1, PARD3, DOK5, CAP2, EEPD1, TBXAS1, ADAR, TMCC3, NFATC2, KLHL1, VEGFC, P4HA2, HACD1, ASCC1, QTMAN, KCNB1, ARSB, HECW2, ALDH1L2, TMOD1, AFF1, SLC6A11, TSPAN33, TRIM9, NRCAM, RAPGEF2, TRAPPC11, SPTBN1, FRRS1, GAREM1, TMEFF2, ACSF2, MAP2K6, NFIB, KCNN2, RAB3C, ARID1B, DMD, ERBB4, CACNA2D3, SOBP, JAKMIP1, TEX15, VGLL4, ARHGAP12, MYOCD, GNA13, TGFBR3, ELMO1, MEF2C, BACH2, ATP9A, GREB1, ANO4, USP11, STON2, SPON1, MAPRE2, PHF8, TCF7L2, GAS6, COL4A2, MTUS1, CLCN4, LRRTM4, SLC39A12, CDKL1, SEPTIN11, NAGPA, ELMOD1, TMEM178B, RTN4IP1, RAP1GAP2, AP1S1, ZMAT1, LIMK1, FRMD6, LITAF, RUNX1T1, KAT2B, TMEM135, KLF12, FAM171A1, AMPH, CARMIL1, EMB, ARHGEF26, PTPRM, ARMH4, COL4A1, DOCK10, SNX30, IGSF3, EFNA5, CDK14, ROR2

Column: 41467_2026_77781_MOESM7_ESM.xlsx-Human_Macaque_Cluster-Unnamed_1
Genes (220): ACP2, PPP1R12A, SPG11, TUBGCP5, CCDC90B, AKIRIN2, FAM53A, DPH6, COPS3, PDSS1, WDR73, PITPNB, TMUB2, UGP2, PROSER2, STK11IP, TSLIG3A, KDM4B, MED23, PLEKHA5, BIN2, TMED10, CDC50A, ITGB3BP, ATRNL1, PTP4A2, HIPK3, SLF1, GLS, PHYKPL, MED19, UBE3A, TMEM216, TPR, ATP8B3, DCTN5, KCTD19, CENPT, TMEM201, NDUFA6, FLII, UBXN2B, LBR, CDKAL1, PLK4, RPGRIP1L, TEX14, NAIF1, NEMP1, CTR9, RASSF1, ATP5ME, PDHX, SCRN3, KLC4, DEDD, STK31, COL20A1, SLC25A32, MPDU1, TMEM60, MMP24, MARS1, ACP6, MSH4, YTHDC2, ELOA, EHMT1, SYNGR4, SHMT1, ARFGEF1, CNNM2, RAP1A, P2RY14, EXOC3, PCMTD2, UBN1, ORC2, NCSTN, INO80E, POMT2, CSPP1, GAN, RCBTB2, ELOVL4, KHDC4, ATF6, NUP37, SGMS1, FYRD1, TBC1D31, WDTC1, SLC38A10, TTF1, TMEM161B, TRIM37, UPF3A, MEGF9, IMPA1, DCAF15, ZMYM4, ALDH1A2, ACTG1, PSMB4, PAXIP1, NDUFS2, AEBP2, LNPEP, VDAC3, XKR9, CMAS, SLC7A1, SYN2, LANCL2, RAB27A, NBEAL1, RFX4, ACTR1A, TM2D1, CGRRF1, CIZ1, ANKRD17, MARK1, FLVCR1, MAPK7, RGMA, XPO5, TAF15, TOMM34, CRNKL1, RSBN1L, SNX17, ADPGK, HDLBP, SUCLG1, THOP1, MAX, GAA, MCCC1, MED8, SMURF1, DNMT1, MOB1A, PWP1, GOLPH3, DNM1, RABGEF1, ANGPT2, SLC38A12, ACADVL, PLEKHM2, CPSF1, TRAPPC10, RCN2, FKBP4, FAM193A, SEMA6C, CDK5RAP3, ELF2, TULP4, HECTD3, RPAP3, PIH1D1, ATG4C, LMAN2, PCSK7, MED12L, UNC13B, NEK9, NAP1L4, DDAH1, ARFGAP3, DGKA, FBXL17, KDM1A, PSMD5, HIF1AN, CCDC14, TUT4, SUN2, SH2D6, TDRD7, PMPCB, DNAJC27, CYTH1, TTC23, RAPH1, EYA4, ECPAS, MYBL1, SRPK1, NEK7, CTBP1, NFYB, FASTKD1, MCM9, M6PR, MED4, PDIA3, EML4, ERLEC1, UGGT2, RARS2, PPP2R5D, SLC30A4, KCTD20, TCP11L1, SAAL1, SNW1, ZMYM1, EMC2, SCYL3, OS9, TBCCD1, FAR1, P2RY12, FBXL5, RNF10, MIER2, TTC14
